Source: Rummagene, which extracts columns of genes from supplementary tables. Genes are given as human symbols even where the study used another organism, and not in the table's order.

Genes (5): FMOD, HPX, LTF, NDRG1, VAT1
Column: pone.0299739.s016.pdf-2-Unnamed_0

Genes (5): CNPY2, FKBP2, KERA, LYPD3, MRC2
Column: pone.0299739.s016.pdf-3-Unnamed_0

Genes (31): ANXA2, ANXA5, APOD, AZGP1, CD9, DEFA3, GANAB, GSTP1, HSPB1, IL10, IL6, KRT1, LCN2, LDHA, LOX, LTF, LYZ, MIF, MMP9, MSLN, MYL6, PGAM1, PGK1, PIP, PPIA, PRDX1, PTGDS, S100A9, SFRP1, SUSD2, TIMP1
Column: pone.0299739.s017.pdf-0-Genes

Genes (25): AKR1A1, ALDOA, ANXA1, APOA1, C3, CAP1, CTSD, ENO1, EZR, FABP5, HP, HPX, IGLL5, KRT19, KRT9, LCN1, LGALS3BP, PFN1, PGM1, PRDX2, PSME1, SCGB2A1, SERPINA3, SERPINC1, TTR
Column: pone.0299739.s017.pdf-1-Unnamed_0

Genes (23): APOA4, ARPC4, CCS, CLIC1, CNDP2, CRIP1, ENPP1, ETHE1, FAU, FKBP2, FMOD, GSTM3, HSPA1B, IL4, LGALS1, LYPD2, NHLRC2, NUCB2, ORM2, RCN3, TIMP2, TUBB4B, TWF2
Column: pone.0299739.s017.pdf-2-Unnamed_0

Genes (20): ADIRF, ALDOC, APOH, ARF4, C1QBP, HDHD2, ITIH2, LAMP1, LMNB1, LYPD3, NDRG1, PEBP1, PLTP, PURA, RAB10, RPN1, TPM3, TSN, VAT1, XRCC6
Column: pone.0299739.s017.pdf-3-Unnamed_0

Genes (21): ACTN4, CBR1, DCTN2, ERP29, GPC1, KERA, LMNA, LSM3, LUM, MESD, MRC2, MTAP, NAMPT, NIT2, PCBP1, PDIA3, PPIB, PYGB, RAB14, TLN1, XRCC5
Column: pone.0299739.s017.pdf-4-Unnamed_0

Genes (17): ALB, APOA2, ARL8B, CALR, CKAP4, CNPY2, DPP3, DSG1, GSTO1, HBB, IDH3A, PA2G4, PARK7, RACK1, TBCA, TKT, WDR1
Column: pone.0299739.s017.pdf-5-GPX1

Genes (9): FKBP2, FMOD, KERA, LOX, LYPD3, MRC2, NDRG1, SFRP1, VAT1
Column: pone.0299739.s018.pdf-0-mRNA

Paper: PMC10939257
